Paper: PMC6192277
Source: Rummagene, which extracts columns of genes from supplementary tables. Genes are given as human symbols even where the study used another organism, and not in the table's order.

Column: 12864_2018_5142_MOESM2_ESM.docx-1-Gene
Caption: In this study, we evaluated the effect of smoking and PM**2**  Table S1. Association between PM2.5, smoking and mtDNA copy number. Table S2. Functional annotations for our identified 7 significant SNPs. (DOCX 21 kb)
Genes (6): IFT88 JAK1 MIPEP MYO3B PDE4D SMARCA5
